Source: Rummagene, which extracts columns of genes from supplementary tables. Genes are given as human symbols even where the study used another organism, and not in the table's order.

Genes (8): CLDN14, CLDN23, CLDN24, CLDN3, CLDN4, CLDN6, CLDN8, CLDN9
Column: Table_1.DOCX-1-Gene
Caption: amplify ∼300 bp fragments of the coding exons of the 24 human claudin genes (**Supplementary Table S1**)  Click here for additional data file

Genes (10): CLDN16, CLDN18, CLDN19, CLDN23, CLDN24, CLDN3, CLDN4, CLDN6, CLDN8, CLDN9
Column: fnins-14-00664.nxml--Gene
Caption: EVS (Exome Variant Server, 2020), or gnomAD (Karczewski et al., 2020) publicly available databases (**Table 2**)  Novel and rare non-synonymous variants in the coding sequence of CLDN1-25CLDN3CLDN4CLDN6CLDN8CLDN9CLDN16CLDN18CLDN19CLDN23CLDN24

Paper: PMC7372130
